Paper: PMC8912391
Source: Rummagene, which extracts columns of genes from supplementary tables. Genes are given as human symbols even where the study used another organism, and not in the table's order.

Column: nutrients-14-01016.nxml--mRNA
Caption: and the housekeeping gene Beta-2 microglobulin (B2M) (Integrated DNA Technologies, San Diego, CA, USA). **Table 2**  Primers for quantification of antioxidant mRNAs by qPCRGCLCGCLMHMOX1Keap1Nrf2PRDX6PORB2M 1
Genes (6): B2M, GCLM, PRDX6, GCLC, HMOX1, POR
